Paper: PMC7718249
Source: Rummagene, which extracts columns of genes from supplementary tables. Genes are given as human symbols even where the study used another organism, and not in the table's order.

Column: 41598_2020_78339_MOESM3_ESM.xlsx-data_SCC_Normal_down-Symbol
Caption: revealed 480 upregulated and 359 downregulated factors in SCC compared to healthy conjunctiva (Fig. **2**)  Supplementary Information 3
Genes (281): CACNA2D2 ABHD11 CCL21 RAB11FIP1 SYTL2 DCT ZNF446 DUSP5 NR2F1 PPM1H RETREG1 KLHL13 TNFSF15 RPAIN C1GALT1 EXOC6 PCLO SLC4A1 C11orf96 ETFBKMT XAB2 DUSP1 RHOBTB3 GNG11 FKBP8 TJP3 BCAN CYP4F12 PLSCR4 RASSF6 NRG2 ST6GALNAC1 ATF3 ZBTB10 SYTL4 ERICH5 PNPLA2 SLITRK2 UBXN11 MPPED1 DOK7 CDC37L1 SLC16A11 RPL7 PPP5C ENPP1 NR4A1 CHCHD10 MMRN1 BAG1 TLE5 EGF MT-ATP8 EPB41L4A ARMCX5-GPRASP2 RBFOX2 ANKS1B PALM PPP1R1B CDKN2AIP TMEM74B NR4A2 GEM CLU CPAMD8 GDPD1 MNDA CA13 BST1 NEK8 CAVIN2 PRR36 PPP1R15A DIPK2A PCSK2 ARHGAP5 MSLN OXER1 BMP3 P4HTM GREM2 RPL18A NR4A3 SEMA3A NTNG1 GJC2 FOS TMEM100 APOBEC3A FILIP1 CFD ZSCAN18 TRIP10 SEPTIN1 REN KLF2 CILK1 TPPP CALCRL DIPK1B RPL7A CCDC60 B3GALT5 C2CD4B SLITRK5 ISYNA1 HSD17B8 RAB3A MME TIPARP CLDN11 PLEKHA5 SCARA3 DCST2 AOX1 ADCY2 RAPGEFL1 ANAPC2 ZNF331 RPS3A PDE4D SLC6A20 DOP1A MT1G EPHX1 GALNT12 TNNI2 ASIC3 AFG2A SELENBP1 EGR2 SCGB3A1 TFPI2 SPATA13 SLC60A1 MAP1S LSP1 RPL6 CNTFR ERVK3-1 FAM3B GPHN CXCL2 IER2 RPL21 LYVE1 LCN2 MGARP LGI3 RERG SYNPO2 PDGFD BHLHE41 NFATC1 SALL4 SEMA3B ATG4D PLAC9 AQP5 CHRDL1 RPS26 SEMA3E ABCC4 BARX2 RPL23A NOVA2 FAIM2 RPL3 EGR1 SPARCL1 PNPLA7 CXCL17 CNTNAP3 IRX5 TRPM3 CAMTA2 HIF3A IDUA ADAMTSL1 PTGDS REM2 ANKMY2 NTN5 ABO LRRN3 RASGRP4 MUC15 DAPK1 PHYHIP OSR2 MAMDC2 CSRNP1 TFAP2B MEIS1 LYPD2 GALNT5 MYRF RBM20 MITF ESPN GSTM5 ADGRE5 RDH5 SH3GLB2 MLXIPL TLE2 SCARA5 SCGB2A1 ZNF850 ZFP36 CRACR2B RPS18 LEPR PPP1R27 MGAT3 CLDN3 ADH1B CXCR1 EFHD1 DPT CEL IFT140 ERN2 RPS27 MAN2C1 PAQR8 BTG2 CEPT1 B3GNT7 OTULINL CADM3 KLF15 SLC38A4 SORBS2 SACK1E ANGPTL7 CLDN4 CLIC6 SLC34A2 WNK2 PSCA LRRK2 CP MPPED2 ABCA8 DKK2 ESCO1 SNCG JUNB CSRP2 LAMB4 ALDH3A1 ARB2A FOSB KLF16 NWD1 KRT4 CCNL1 C7 DMRTA2 FOXP4 SORBS1 KIT DUSP10 RARRES1 CCPG1 RPSA SCIN CA8 CLCF1 MAML2 FAM107A KRT15 ARL5B HID1 PAX6 CYP2W1 TNS2 NOXA1 SYT8 ALDH1A1

Column: 41598_2020_78339_MOESM3_ESM.xlsx-data_SCC_Normal_down-ENSEMBL
Caption: revealed 480 upregulated and 359 downregulated factors in SCC compared to healthy conjunctiva (Fig. **2**)  Supplementary Information 3
Genes (279): ARB2A RPS26 GALNT12 SACK1E CLDN4 NTNG1 BMP3 DCST2 SYNPO2 WNK2 DMRTA2 ALDH1A1 RPS27 PPP5C SEMA3B GREM2 GNG11 FILIP1 RBFOX2 LSP1 KRT4 SCARA5 EGR1 CCPG1 BAG1 ADCY2 ANKMY2 SLC34A2 EPHX1 PCLO RPL6 SCGB3A1 SALL4 TJP3 NOVA2 ETFBKMT SLC6A20 SPARCL1 SEMA3A SNCG PCSK2 CCL21 TIPARP RASGRP4 ANKS1B EXOC6 LRRK2 NFATC1 GALNT5 MAMDC2 TRPM3 FAIM2 ADAMTSL1 TPPP C7 PNPLA2 BARX2 IFT140 CXCL2 PNPLA7 MLXIPL MITF NR4A2 DIPK2A SLITRK5 HID1 KRT15 ARL5B IRX5 B3GNT7 P4HTM ANAPC2 MPPED1 C11orf96 ZNF331 ARHGAP5 BHLHE41 RETREG1 ERVK3-1 OTULINL LGI3 RPL21 SLITRK2 SYT8 CDC37L1 RPS3A RAB11FIP1 CRACR2B TMEM74B RAB3A ZFP36 CSRP2 TNS2 PPP1R27 KLF15 NR2F1 DPT TFPI2 RBM20 LRRN3 GEM SLC4A1 RPL3 MSLN ADH1B NR4A1 DIPK1B FOXP4 PDGFD CYP4F12 OSR2 ESCO1 RPSA RDH5 ENPP1 MGARP CDKN2AIP RHOBTB3 SH3GLB2 DKK2 TFAP2B ESPN KLF2 FKBP8 NR4A3 PHYHIP PPM1H EGR2 BCAN CACNA2D2 LYVE1 LCN2 RAPGEFL1 AOX1 PAX6 SYTL2 KLHL13 EGF CALCRL KIT CYP2W1 RPS18 CADM3 OXER1 SORBS2 CAMTA2 TLE2 CHRDL1 TRIP10 MAN2C1 PLAC9 AFG2A PPP1R15A CLU MPPED2 MYRF UBXN11 CAVIN2 MAP1S GDPD1 B3GALT5 GJC2 ALDH3A1 TNNI2 REM2 RPL7A CNTNAP3 CCNL1 BTG2 RPL7 PRR36 HIF3A SCIN MNDA HSD17B8 RASSF6 PLSCR4 IER2 FOSB NEK8 CILK1 NOXA1 REN CCDC60 GSTM5 SORBS1 RPL18A AQP5 MME ZBTB10 DUSP5 CPAMD8 FAM3B CLDN11 RPL23A NWD1 LEPR C1GALT1 TMEM100 ABHD11 CEL CXCL17 ATF3 PPP1R1B ABCA8 DOK7 DAPK1 MEIS1 CHCHD10 ASIC3 FAM107A ZSCAN18 SYTL4 CLCF1 CP TNFSF15 CNTFR LYPD2 FOS SEMA3E ATG4D NTN5 TLE5 APOBEC3A IDUA SCGB2A1 CLIC6 MMRN1 CLDN3 PAQR8 GPHN CA13 MAML2 ADGRE5 DUSP1 ANGPTL7 ZNF850 KLF16 CXCR1 PALM PSCA SELENBP1 SPATA13 CEPT1 SLC16A11 DOP1A DUSP10 MUC15 ABCC4 CA8 NRG2 SLC38A4 MGAT3 RARRES1 SCARA3 ERICH5 EPB41L4A ISYNA1 RPAIN ERN2 BST1 CSRNP1 EFHD1 C2CD4B ZNF446 PDE4D PTGDS LAMB4 CFD SEPTIN1 PLEKHA5 ST6GALNAC1 ABO RERG SLC60A1 DCT MT1G JUNB XAB2

Column: 41598_2020_78339_MOESM5_ESM.xlsx-data_Pap_Normal_down-Symbol
Caption: differentially expressed genes in conjunctival SCC and Pap compared to conjunctiva. MACE analysis revealed **4**  Supplementary Information 5
Genes (264): GPX3 DOK7 RPL7A RPAIN ESPN SOCS3 KXD1 PRELP CLU ERICH5 CACNA2D2 PLTP MT-CYB UBAP1 MAP1LC3A ZNF219 U2AF2 MLST8 ADH1B CLSTN1 SNCG HBA1 ATP6V1C2 MAPK8IP1 COX7A1 SCGB2A1 PPP5C HBB JUNB CSRNP1 AMH PNPLA2 SEPTIN1 PALM CCN1 LSP1 LGR6 CEBPD CHCHD10 FLT4 RORC CXCL2 SZRD1 ZC3H3 ETNK2 JUN RPL7 MATN4 RAB6B RAB3A NRG2 PHOSPHO1 JUND PLAC9 FOSB NTNG1 PHLDA2 FOXP4 TNNT3 TCIRG1 RPS7 IER2 NOXA1 CUTA U2AF1L4 SCAMP4 RAD9A HBEGF HSD17B8 PNPLA6 NAPRT SLC11A1 ABO MYC SLITRK2 CPSF1 WNK2 MT-CO2 PCP4L1 CXCR1 RNH1 RPS18 C1orf74 EPHX1 MOXD1 TMEM74B VARS1 FAIM2 RPS9 ARL4D RPL23A WIPF1 TUBB4B ZFP36 EMX2 CLDN4 PSME2 NOVA2 MAP1S NACC1 KRT3 C7 RPS28 FURIN BAG6 FGFR4 ARL8A PPP1R15A EGR1 TMEM259 CAMTA2 RPL18A VPS37B FKBP8 ATF3 MT-ND1 MT1X CCDC22 RPSA SERTAD3 ZNF687 TREM1 EIF3G RASGRP4 MT-ND4 CCL21 REN EGR2 TMSB4X LZTS2 PHPT1 ABCD1 MGARP TNFSF15 CADM3 SOX10 NACAD ATG4D SALL4 SLC4A1 ATXN7L3 ITPRIP KLF16 COPE HCAR2 DGCR6L C11orf96 ANGPTL7 DACT2 BCL9L DNAJC4 DENND2A TMEM100 SACK1E AREG PRDX2 MT-ATP6 NWD1 RPS15 RGS16 ETFB PLAUR TFPI2 DUSP5 PCSK1N NR4A3 NOS1 RPL3 NRARP HLA-A NDUFA3 PAMR1 COXFA4L2 CLDN3 DUSP1 ZNF446 MMP17 WNT3A TRPM3 ITPKC EMP3 PAQR8 MIER2 C2CD4B JPH2 RPS3A UBQLN4 CFD RPL6 MT1G MT-ATP8 MAFF CDKN1A KLF15 APOD NEURL4 TLE5 GREM2 RPS27 CPAMD8 ADGRG3 BCAP31 RPL29 PSD PMAIP1 UBXN11 MT-CO1 CGB7 KCNIP3 FOSL1 PAX6 RPL10 CRTAC1 MED15 RBFOX1 MEA1 SMTN OVOL1 ACHE WDR86 RPS26 ARMCX5-GPRASP2 ID1 MT-CO3 PSAT1 RPL21 PPP1R27 PRR36 GADD45B PCSK2 EMILIN2 NKAIN4 EPHA2 ABHD11 FOS EXD3 SH3GLB2 RBFOX2 MLXIPL TRIP10 PRSS8 CALML3 SURF1 PKN1 SERTAD1 NR4A2 MAN2C1 RASD1 CSRP2 PLK3 FAM107A HBA2 FPR1 PTMS SLC6A8 NTN5 PERM1 DMPK MRPL23 IFT140 SCN3B HIF3A PUSL1 GDPD1

Column: 41598_2020_78339_MOESM5_ESM.xlsx-data_Pap_Normal_down-ENSEMBL
Caption: differentially expressed genes in conjunctival SCC and Pap compared to conjunctiva. MACE analysis revealed **4**  Supplementary Information 5
Genes (256): VARS1 ID1 ZNF593OS RBFOX1 UBAP1 TNNT3 GPX3 TUBB4B NTN5 ACHE MT1X NACAD CSRP2 ZNF219 ARL4D FLT4 PHPT1 PSAT1 PPP5C ETFB PCSK2 RPL29 SMTN MAP1S WNT3A RPL7 RAD9A CLSTN1 HBA1 ZNF687 SALL4 PKN1 SCGB2A1 SLC11A1 ATF3 RAB3A TFPI2 RBFOX2 DMPK C2CD4B BCAP31 JPH2 SLITRK2 MAN2C1 FAM107A SLC6A8 NACC1 PPP1R27 RPAIN PERM1 FOS SURF1 RPL21 OVOL1 TRPM3 GDPD1 ADGRG3 SCN3B RGS16 CRTAC1 CCDC22 EMP3 COXFA4L2 WDR86 ANGPTL7 PUSL1 PRELP CAMTA2 EMILIN2 DNAJC4 EPHA2 KLF16 REN RPL6 BAG6 TMEM259 RPL23A HCAR2 HBB DUSP5 CACNA2D2 DUSP1 CLDN3 PNPLA6 MIER2 NRG2 JUN SERTAD3 NWD1 HSD17B8 UBXN11 CLDN4 VPS37B NR4A3 RPL7A DGCR6L JUNB FKBP8 KCNIP3 LGR6 AREG NOXA1 U2AF1L4 SH3GLB2 ABCD1 TREM1 NKAIN4 U2AF2 RPS9 IFT140 PAMR1 RPL3 PAX6 RPS27 C7 PRR36 CCL21 PRDX2 NRARP MOXD1 KLF15 PMAIP1 ERICH5 C11orf96 CPSF1 JUND PNPLA2 COPE COX7A1 ATP6V1C2 PLAUR EGR1 CSRNP1 CUTA RASGRP4 EPHX1 SOCS3 FGFR4 MAP1LC3A LZTS2 ZFP36 ITPKC RPL10 ADH1B CXCL2 MAFF ABO EXD3 TCIRG1 HBA2 C1orf74 RPS28 FURIN PAQR8 GREM2 ZC3H3 AMH ESPN PLAC9 MLST8 DACT2 BCL9L LSP1 MEA1 PRSS8 SEPTIN1 RPS15 PALM TMSB4X TMEM74B MLXIPL WNK2 RPSA NTNG1 SACK1E RPS3A CDKN1A SZRD1 PLK3 SOX10 WIPF1 CCN1 TNFSF15 EIF3G NR4A2 MATN4 ABHD11 IER2 NOS1 RPS18 ITPRIP PCSK1N FAIM2 SLC4A1 DENND2A PCP4L1 PTMS CEBPD ARL8A CFD PLTP PHLDA2 ATXN7L3 CXCR1 TRIP10 DOK7 ATG4D NAPRT PSME2 UBQLN4 RNH1 TMEM100 RASD1 SNCG RORC CALML3 EGR2 NDUFA3 TLE5 NEURL4 EMX2 CHCHD10 FOSB SERTAD1 PSD FOXP4 RPL18A CPAMD8 RPS26 MYC MGARP FOSL1 MAPK8IP1 MED15 MT1G PHOSPHO1 PPP1R15A CGB7 APOD GADD45B CLU RAB6B HBEGF ETNK2 FPR1 MMP17 MRPL23 KRT3 ZNF446 KXD1 HLA-A HIF3A SCAMP4 CADM3 NOVA2 RPS7

Column: 41598_2020_78339_MOESM2_ESM.xlsx-SupplTbl1-Symbol
Caption: upregulated and 359 downregulated factors in SCC compared to healthy conjunctiva (Fig. 2A,B, SupplTbl **1**)  Supplementary Information 2
Genes (414): COL27A1 SPAG5 MICALL1 KLHDC7B ISG15 H1-2 KLK6 PNLIPRP3 S100A12 LAMB3 FOXN1 SAMD5 CDC6 SPINK6 RDH16 EDN2 CYSRT1 RSAD2 CBX2 RAB31 NIPAL4 KLHL41 ETV4 PLK1 SCD SLC7A1 NEIL3 E2F1 DSG3 AURKA NEURL1 MAL ABTB3 FAM25A WDR72 TGM5 ODC1 S100A3 CCL22 TK1 PLA2G2F SOX2 SLC28A3 LY6D TH RRM2 FAM89A COX6A2 CST6 LTBP1 CDKN2A WFDC12 MYOM1 LRRC3 GPR68 GSDMA CRCT1 CSTA SPHK1 SHISAL1 SLC38A5 KRT16 HSPB7 TMEM45A SPRR2B MYH2 MMP1 AKR1C1 FLG COL1A1 MMP9 CENPK CSPG4 OASL TNNC2 TMEM52 RNASE7 S100A16 TYMP SP6 VSIG10L KRT27 CLCA2 IGFN1 SH2D2A KLK13 LAD1 FANCA TENM2 ASPN CENPF S100A8 CENPW TNC IVL AKR1C3 GJB2 LCE1B PDPN XIRP2 BIRC5 EIF4EBP1 GLTP SPRR2F FBLIM1 ELOVL3 DMKN HMGB3 SLURP1 C1QTNF6 CHAC1 GOLGA7B BDKRB2 PYGM KRT79 PC CNFN DIRAS1 KLK12 A2ML1 EN1 CHST2 KPLCE KLK5 ALOX12B GJB6 SPOCD1 CSTB ALDH3B2 TNNI3 DBNDD1 CCNB2 IQGAP3 GALNT6 FPGS AKR1B10 IL12RB2 RAMP1 BST2 BAIAP2L2 MYBL2 IMPA2 HENMT1 H2AC8 RECQL4 TROAP KRT6C ADAM23 UBE2C KRT6B SPINK7 RHCG WDR24 ANKRD22 TTN CD177 CD276 MYEOV INHBA AURKB TNNT1 PPP1R14C FUT7 CIP2A SQLE EOMES MSN CPA4 LAMC2 DCBLD1 CKM CDT1 AKR1C2 LCE3E PAQR5 DSC1 CENPM TMPRSS11B DPF1 MYL11 ADAM12 IL11 GBP5 TPM1 KRT6A COMP FSCN1 GINS2 CASP14 IL36RN LIPG PSAPL1 CEACAM19 LCE1C PIF1 ANLN COL5A1 IGFL1 WFDC5 CA9 MYO1E SLC7A11 IFFO2 MMP13 MYH7 CYB5R1 GRIN2D DGAT2 UPP1 BMAL2 GTSE1 SAMD9 SLC27A4 KCNJ15 FABP6 SPRR2E DNAH17 PAQR6 CPXM1 PI3 TMPRSS11A POU3F1 TIPE1 FLG2 CDH3 PLA2G4E PLEK2 DSC2 KRT75 TEAD4 LCE1E ENAH LCE2C C6orf141 SLC47A2 ANKRD36C BPIFC S100A2 CORO6 ENDOU DHCR7 CDCA3 MYOZ1 CXCL13 ACTN1 NETO2 KRT1 SPRR1B CDC25B ATP2C2 WDR62 NEFL KLK10 MXD1 HAPLN3 SLC6A11 LRRC20 PPIF PODNL1 CAVIN4 HEPHL1 FOXE1 SPRR2D PRR9 DLX3 ATP2A1 SDR9C7 GDA IGFL2 ADAMTS15 RIMS3 FGF22 ELOVL4 GZMB PTHLH PAPPA EPSTI1 ANXA10 CTNNBIP1 TIPE3 LCE6A LRRC15 MTERF1 TMEM45B KRT17 SPRR3 S100A7A ALOXE3 GPR15LG DNASE1L2 SPRR1A PLEKHG4B CALML5 LYPD5 POC1A CMYA5 TPX2 TCAP PRSS3 KRTDAP IFI6 PFKFB4 GCOM1 MYH1 IL36G MUC3A SH2D5 KPRP KCND3 HPD ASPRV1 HAS3 SPRR4 S100A14 SBSN BAK1 CYP4F22 PKP3 LDB1 MYBPC1 S100A7 KLK7 SPINK5 PROC MAB21L4 SORCS2 COL17A1 MYBPC2 IL4I1 LCE3D MCM10 SPRR2G CDC20 SEC14L4 NEB ECM1 PTGS1 CRNN SLC6A2 UBASH3B SIT1 EML1 CCNB1 MMP3 NCCRP1 SLAMF7 TEDC2 SPC24 LCE2D KNSTRN IFI44L ARG1 CENPO MKI67 LCE2A CXCL10 CD24 LCE2B CLSPN KRT14 PCLAF ACTA1 TNFRSF12A PSMD7 KRT80 MARCHF3 SERPINE1 HAP1 PDZK1IP1 PLA2G3 IGFL3 MTFP1 MDFI TRPV3 IL22RA1 CYP27B1 RNF222 PRR11 SPRR2A LDB3 LAMP5 TNFRSF4 CDA PPFIA4 BASP1 DNAH14 MDGA1 CCNF WARS1 HLA-DRB5 CDHR1 FAM43A LOXL2 SLC52A1 SLC7A8 ADAP2 SERPINB13 TMEM86A AWAT2 OLFM2 KRT24 PROB1 EEF1AKMT4 ZNF469 ASPHD1 RIN1 HK2 HLA-DQA1 RPTN C1QTNF12 TRIM16 ENO3 IRX4 GBP6

Column: 41598_2020_78339_MOESM2_ESM.xlsx-SupplTbl1-ENSEMBL
Caption: upregulated and 359 downregulated factors in SCC compared to healthy conjunctiva (Fig. 2A,B, SupplTbl **1**)  Supplementary Information 2
Genes (416): TNC MCM10 C6orf141 KLK10 RECQL4 KRT75 CKM ETV4 PLEKHG4B MDFI PNLIPRP3 CD177 CENPO PAQR6 PDPN ANKRD22 SBSN CYB5R1 DNASE1L2 MMP3 PPFIA4 WFDC12 GINS2 CENPF CXCL13 LRRC20 HAPLN3 TRIM16 BAIAP2L2 TNNT1 PSAPL1 CENPW BDKRB2 LAD1 MMP1 KLK12 CDT1 ALOX12B GBP6 PTGS1 NIPAL4 SERPINB13 TYMP LDB1 SLC27A4 TPX2 GALNT6 PRR11 MYBPC2 LORICRIN SPHK1 TROAP KLHL41 TMPRSS11A S100A3 SPAG5 PRR9 TPM1 CA9 INHBA ANKRD36C RIMS3 PCLAF SPRR2G CENPM RAB31 FLG SPRR2F CDKN2A ASPHD1 BIRC5 E2F1 KRT6A AKR1C2 ACTA1 MMP13 GJB6 TNFRSF12A ECM1 SQLE EDN2 LCE3E EIF4EBP1 CSTA CTNNBIP1 EEF1AKMT4 SLURP1 PLK1 CIP2A IVL GZMB CSTB IL11 TNNC2 CPXM1 H2AC8 PLA2G3 RHCG KRT1 TEAD4 CD24 PKP3 GPR68 FAM43A RNASE7 KRT6C GSDMA IFI6 H2BC8 TRPV3 ADAM12 KRT24 TMPRSS11B LCE2C NEB CENPK ENAH MSN IGFN1 CDCA3 ELOVL4 LAMB3 MYL11 GDA FAM25A SLC47A2 IGFL2 RDH16 SLC28A3 ALOXE3 AURKA H1-2 KLK7 DCBLD1 ADAP2 WDR24 WDR62 BMAL2 MYH7 SPRR4 SLC7A11 NETO2 IL36G GLTP TH S100A7A S100A16 RIN1 MYH2 S100A7 A2ML1 KRT80 KCND3 LCE2B HLA-DQA1 SPC24 S100A12 ATP2A1 KRT16 PTHLH MMP9 LYPD5 KRT79 CCL22 LCE2D CDA SLC7A8 PPP1R14C ABTB3 MYBL2 PPIF TENM2 CHAC1 GPR15LG HENMT1 MAB21L4 S100A14 MXD1 MARCHF3 RNF222 CRNN BPIFC SPINK6 RPTN TK1 MYEOV ENDOU GOLGA7B IRX4 HSPB7 LCE3D FPGS FUT7 EML1 PC KCNJ15 DSC1 EPSTI1 AKR1B10 ARG1 SDR9C7 LOXL2 DMKN KPLCE IFI44L LTBP1 IMPA2 CHST2 UBASH3B CALML5 BASP1 MYOM1 PAPPA CDC25B VSIG10L HMGB3 GJB2 RAMP1 NCCRP1 SPINK7 CXCL10 ASPRV1 SLC6A11 FSCN1 MTFP1 MKI67 PAQR5 PIF1 ZNF469 S100A8 HEPHL1 OASL C1QTNF12 IL36RN PLEK2 TTN ODC1 SPRR2D CLSPN KRT6B WDR72 ANLN IL22RA1 SOX2 ANXA10 CMYA5 CYSRT1 PYGM SLC52A1 CLCA2 POC1A SERPINE1 IGFL1 DHCR7 TMEM86A SCD KLK13 COMP ACTN1 SP6 IFFO2 PDZK1IP1 S100A2 LCE1C CSPG4 RRM2 BST2 MTERF1 CST6 NEFL CNFN TIPE1 PLA2G4E DBNDD1 MAL LIPG SPOCD1 MYBPC1 COL1A1 RSAD2 SAMD5 SLC38A5 ATP2C2 ADAM23 EOMES TMEM52 SPRR3 TCAP LCE1B LAMC2 DNAH14 TEDC2 LCE1E ELOVL3 MYO1E SPRR2E KNSTRN CYP27B1 CAVIN4 MICALL1 KRT27 CYP4F22 KPRP WARS1 SLC6A2 SIT1 HPD TGM5 DGAT2 COL5A1 FGF22 GCOM1 SAMD9 LAMP5 SEC14L4 FOXN1 OLFM2 ISG15 ADAMTS15 CBX2 FABP6 MDGA1 PLA2G2F LRRC3 SH2D2A LY6D MYOZ1 CORO6 FBLIM1 SORCS2 ASPN CPA4 ENO3 KRTDAP DPF1 CDC20 LDB3 CDH3 HAP1 TNNI3 TMEM45B UPP1 POU3F1 GBP5 SHISAL1 COX6A2 PSMD7 LCE6A TMEM45A SPRR2A SLAMF7 HLA-DRB5 SLC7A1 IGFL3 IL4I1 CASP14 KRT14 CDC6 PRSS3 NEURL1 DLX3 CCNB1 CCNF SPRR1A PODNL1 FANCA DIRAS1 CCNB2 XIRP2 EN1 IQGAP3 NEIL3 WFDC5 PFKFB4 C1QTNF6 HK2 GTSE1 KLK5 PROB1 CD276 AWAT2 CRCT1 DSG3 FAM89A BAK1 IL12RB2 SPRR2B AKR1C1 DSC2 KLHDC7B MYH1 KLK6 DNAH17 COL27A1 FOXE1 HAS3 SPINK5 MUC3A AKR1C3 COL17A1 PI3 SPRR1B ALDH3B2 UBE2C CDHR1 FLG2 AURKB PROC TNFRSF4 SH2D5 CEACAM19 TIPE3 LRRC15 GRIN2D KRT17 LCE2A

Column: 41598_2020_78339_MOESM4_ESM.xlsx-data_Pap_Normal_up-Symbol
Caption: in conjunctival SCC and Pap compared to conjunctiva. MACE analysis revealed 480 upregulated and **3**  Supplementary Information 4
Genes (351): RUFY2 LRP8 SLFN13 ENPP4 NT5C2 CHKB CNFN BIRC5 CCDC190 KIF11 DEPTOR HELLS TFCP2L1 TROAP AGL SMC2 VTCN1 FOXC2 PARM1 HLA-DRB5 FIGNL1 ULBP3 USP45 CRNN ATP2C2 CYP4X1 LBR APAF1 SASS6 KRT76 PIGB FRK CASP8AP2 FCHO2 POU2AF1 ORC6 SIAE KRT1 IFT81 CDIN1 NEB HIVEP1 PCLAF TOP2A ECT2 ZNF718 CHML FPGS ACY3 RNF217 SMC4 GSTA1 CSGALNACT1 ATP1B1 TRAPPC10 CCDC18 E2F3 MCM10 RIMS2 MTFP1 DYNC1LI2 ANLN FER1L6 CRLF3 EDEM1 NFE2L3 NDC80 POSTN GCNT1 GNPNAT1 DES CENPU SIX4 SLK CYP4F22 GEN1 SCGB1A1 SRD5A1 GPR160 RRM2 CMYA5 MASTL DGKE CENPF KIF20B STAG1 SLITRK6 POLR2B ASPN RTKN2 USO1 FOXA1 BLTP3A CDC6 ANXA10 ELOVL4 RNF169 FXYD3 CCDC191 ZMYM1 KRT79 CCT5 PRMT3 CLHC1 COMP CLCA2 ANKRD22 DIAPH3 SPC24 SCD HECTD2 BRCA2 SHOC1 TXLNG MLLT11 CPA4 CEP295 SPRR3 PAPPA SOX21 NUP210 MAP9 ANKRD36C SOX2 COG2 TTC14 CALML5 VPS13C PUS7L AMMECR1 CFAP70 BDP1 RPTN EED TMEM45A GMNN SLF1 RDH10 PUS10 CENPE RNPC3 BDKRB2 DNAJC2 MIS18BP1 AGR2 CD109 ZMAT1 HPS3 GPR180 CST6 ZNF518A DMTF1 RASSF9 EPN2 CENPW RBL1 LSAMP ALCAM GNL3 MCPH1 SLAMF7 SQLE FANCM PHTF1 ETAA1 KNL1 FBXO11 ANKRD18B CEACAM5 ZNF107 ADAM28 SPINK5 ANKRD50 RIMS1 RECQL4 SPDL1 CPLANE1 YTHDC1 KRT6A MYO5B NCAPG2 PSAPL1 RPS6KC1 ALOX15 KANSL1L UGCG HAS3 NBEA FLG2 MARCHF1 RMI1 KCNK1 DSC2 SACK1B MS4A1 ADAM12 ITGB3BP SNX13 MAP3K5 XRCC2 LCE1C S100A7 IRAK3 KLHDC7B ETV4 GBP6 CEP83 IL4I1 SPIN4 MTERF1 NMU PLS1 ASPM ZNF678 SBSN KLK7 RBM12B ARHGAP18 PDIK1L WWC2 STARD4 PRSS3 PRR11 LACC1 IQGAP3 ZDHHC21 SPIB PRSS23 BLTP1 NKX3-1 ATOSA CDK1 PIM2 CD200R1 MYH2 FAR1 SERPINB11 SERPINB13 SACS KIF2A PTBP3 CIP2A ADAM9 ZNF605 TNFRSF13C KYNU PRORP MSL3 KLK6 GAN NHLRC2 FAM111B ZGRF1 CEP192 TBC1D8 POC1A PLEKHS1 ATAD5 CCDC66 ACY1 WRN MCTP1 USP37 SOCS4 CGAS FLG PAX9 ZNF267 TRMT13 MARF1 ZNF138 CPAP PIBF1 TPX2 ATP7B MAL2 ALG10B MYOF CYSLTR1 SLC16A9 MIPOL1 CLSPN DONSON LRRTM2 ARAP2 RGS17 CCDC146 KCNJ15 DNA2 CEP44 SERPINB3 TMPRSS11B PTPRZ1 MCM8 ASPRV1 SPDYA PHTF2 PRPF39 SUPT20H ATP11B ZNF770 CEP128 BRIP1 SCRN3 SYCP2 KRTDAP SCLT1 CENPK PRR15 ANKRD13C ZNF354B KNTC1 TMPRSS11A H4C3 CHST9 ANKRD18A ELF5 HEATR1 TTN MKI67 GTSE1 JAK2 TRIM59 BMAL2 SPRR1B SLC52A1 SLFN5 LY6D MAK ZNF154 BLTP3B PITPNM3 CXCL13 LCORL SGO2 ZNF92 SAMD9 PLAC8 MBOAT2 ZNF708 KLK13 ACTA1 FANCD2 INTS8 SIX1 HEY1 DNAJC13 PLA2G2D FAR2 RO60 MAGI3

Column: 41598_2020_78339_MOESM4_ESM.xlsx-data_Pap_Normal_up-ENSEMBL
Caption: in conjunctival SCC and Pap compared to conjunctiva. MACE analysis revealed 480 upregulated and **3**  Supplementary Information 4
Genes (353): SIAE SPRR1B PLA2G2D CENPK CDC6 NBEA TPX2 TMPRSS11B ASPM CPAP ANKRD18A FOXC2 IQGAP3 GMNN BMAL2 ZNF92 FPGS KLK13 CENPE LSAMP LCE1C H4C3 GPR160 LY6D ZNF718 MAP9 GTSE1 HELLS LRRTM2 FAM111B KCNJ15 PIBF1 AGR2 NMU TRIM59 KYNU SPIN4 FCHO2 LACC1 EPN2 ZNF154 FER1L6 CNFN CCDC66 YTHDC1 TNFRSF13C MAL2 S100A7 MKI67 LRP8 PLEKHS1 NKX3-1 SAMD9 ZNF138 ADAM12 CRNN CHST9 CENPU IRAK3 RMI1 DYNC1LI2 DNAJC2 RTKN2 COG2 CEP128 SACK1B NHLRC2 PITPNM3 CGAS ZNF518A ENPP4 ITGB3BP LCORL ARAP2 SPINK5 AMMECR1 ZNF107 SPDYA SCGB1A1 BRIP1 DONSON RNPC3 ORC6 ZNF605 MTFP1 CFAP70 PRPF39 PAPPA KRT76 DNA2 MARF1 ACY3 ATAD5 TBC1D8 SMC4 E2F3 HIVEP1 TTN CST6 CD109 CD200R1 GPR180 SLC16A9 TMEM45A MARCHF1 HECTD2 ZNF708 CEP192 RNF217 PDIK1L POSTN SPRR3 TTC14 ASPRV1 CCDC191 CHML SASS6 CEP295 STAG1 BLTP3B NT5C2 BLTP1 ETV4 MTERF1 MASTL ETAA1 KLK6 USP37 ARHGAP18 CCDC18 ZNF354B ATP1B1 RIMS2 GAN SBSN GNL3 SMC2 FANCM SOX21 SLITRK6 FXYD3 ALG10B FBXO11 PRSS3 ANXA10 ZMAT1 WRN MS4A1 ACTA1 FANCD2 BRCA2 ECT2 MCM10 RNF169 TFCP2L1 SRD5A1 RO60 SHOC1 KRT79 BDP1 LBR JAK2 KRTDAP POLR2B RDH10 FIGNL1 CIP2A NCAPG2 SIX4 PUS10 SPDL1 MCTP1 RBL1 MSL3 CLCA2 FLG2 SGO2 ZDHHC21 TOP2A NEB ANKRD22 ANKRD13C PTPRZ1 ADAM9 USO1 SNX13 SERPINB3 RBM12B KIF11 MYO5B EDEM1 DEPTOR MIS18BP1 PTBP3 CPLANE1 ELF5 PRSS23 PHTF1 KRT6A SLF1 KLHDC7B DSC2 CCT5 GCNT1 CLSPN KIF20B CLHC1 MCPH1 ALCAM PRR11 ELOVL4 TROAP POC1A ZGRF1 CDIN1 CRLF3 SERPINB13 ALOX15 COMP ZNF267 RUFY2 HPS3 SUPT20H KNL1 MYH2 MAP3K5 KCNK1 PIGB CEACAM5 FAR2 SLK KRT1 TRMT13 ZZZ3 NDC80 CMYA5 CCDC190 DGKE SCRN3 BIRC5 MAK SCD SIX1 SOCS4 DMTF1 PLAC8 DES PRORP TMPRSS11A ASPN UGCG MYOF ULBP3 AGL INTS8 CYP4F22 SCLT1 RIMS1 LORICRIN ATP2C2 HLA-DRB5 SQLE CPA4 MCM8 PSAPL1 CDK1 SACS SPIB HEATR1 ATOSA USP45 RPS6KC1 PHTF2 CALML5 SERPINB11 ANKRD36C FAR1 SYCP2 DIAPH3 TRAPPC10 SPC24 SLFN5 DNAJC13 VPS13C KNTC1 ATP11B CEP83 RRM2 CENPW CSGALNACT1 GBP6 PRR15 CASP8AP2 HAS3 HEY1 ANKRD18B PIM2 SLAMF7 MAGI3 KIF2A ANLN CEP44 FLG CCDC146 FRK SOX2 POU2AF1 IL4I1 CYP4X1 ACY1 ZNF678 PAX9 GEN1 ATP7B PRMT3 NUP210 RGS17 FOXA1 KLK7 EED GSTA1 WWC2 XRCC2 VTCN1 STARD4 SLC52A1 MIPOL1 APAF1 PUS7L MBOAT2 KANSL1L RASSF9 TXLNG ADAM28 CENPF ANKRD50 BDKRB2 RECQL4 MLLT11 IFT81 SLFN13 NFE2L3 PLS1 PCLAF BLTP3A PARM1 CHKB RPTN ZMYM1 CYSLTR1 GNPNAT1 CXCL13 ZNF770
